Paper: PMC7988694
Source: Rummagene, which extracts columns of genes from supplementary tables. Genes are given as human symbols even where the study used another organism, and not in the table's order.

Column: ol-21-05-12643.nxml--RNA_helicases
Caption: DHX32 is downregulated in acute lymphocytic leukemia, but upregulated in colorectal and breast cancer (**Table I**)  Association between RNA helicases and tumorsDDX1DDX2ADDX4DDX3DDX5DDX6DDX11DDX17DDX39DDX43DDX48DDX53DHX9DHX15DHX32
Genes (15): DDX1 DDX11 DDX17 DDX39A DDX3X DDX4 DDX43 DDX5 DDX53 DDX6 DHX15 DHX32 DHX9 EIF4A1 EIF4A3
